Paper: PMC9977108
Source: Rummagene, which extracts columns of genes from supplementary tables. Genes are given as human symbols even where the study used another organism, and not in the table's order.

Column: mmc1.docx-0-Node_ID
Caption: Multimedia component 1
Genes (62): AURKB, C1QBP, CUL4A, CUL4B, DCUN1D1, DDX5, DHX9, EEF1A1, EEF2, FBL, FLNA, FUS, H4C12, H4C13, H4C14, H4C16, H4C4, H4C5, H4C8, H4C9, HNRNPC, HNRNPD, HNRNPK, HNRNPM, HSPA1A, HSPA1B, HSPA1L, HSPA5, HSPA9, HSPD1, ILF2, ILF3, IQGAP1, LIMA1, NEDD8, NUCLEOLIN, PABPC1, PAK1, PARP1, PPP1CA, PRKDC, RACK1, RPL23, RPL5, RPL6, RPS2, RPS27A, RPS3A, RPSA, RUVBL2, SF3B3, SMARCA4, SRPK1, SYNCRIP, TARDBP, TOP1, TUBA4A, TUBB, TUBG1, XRCC5, XRCC6, YBX1
